Paper: PMC10553138
Source: Rummagene, which extracts columns of genes from supplementary tables. Genes are given as human symbols even where the study used another organism, and not in the table's order.

Column: medi-102-e35423-s002.docx-0-Gene
Genes (68): ADH1A, ADH1B, ADH6, AGXT, ANXA5, APOF, AQP9, AZGP1, BHMT, C7, C8A, CCL16, CD24, CDO1, CPS1, CTH, CYP2C9, CYP2D6, CYP4A11, DAO, DBN1, DCXR, DPYS, F12, F9, FBLN2, FETUB, FSCN1, FTCD, GLYAT, GNMT, HAO1, HIF1A, HPR, ITIH1, LAMB1, LECT2, MASP2, MAT1A, MLXIPL, MMP14, MMP7, MSC, MST1, PFKFB3, PFKP, PIPOX, PLG, PROC, RBP4, RDH16, S100A11, S100A6, SAA4, SEC14L2, SERPINC1, SERPINE1, SERPINF2, SLC10A1, SLC27A5, SOX4, SPP1, SPP2, SULT2A1, TAT, TMSB10, TTR, UPB1

Column: medi-102-e35423-s001.docx-0-Gene
Genes (15): ACTB, ACTN4, CAPZB, CD2AP, DSTN, FLNA, FLNB, INF2, IQGAP1, MYH10, MYH9, MYL6, PDLIM1, SLC7A11, TLN1
